Source: Rummagene, which extracts columns of genes from supplementary tables. Genes are given as human symbols even where the study used another organism, and not in the table's order.

Genes (925): SLC28A1, SELL, SORCS2, KIF5C, ATXN1, MYO10, KLF16, BMP2, FSD1L, LRFN2, ABCB1, MAN1A1, ATXN10, PHACTR3, ADCYAP1R1, OR1L6, KANSL2, CDK6, SPINK14, TNNI2, PCSK5, BNIP3L, CD48, C1QL4, SEMA3C, BARHL2, CCDC63, HIVEP2, ZNF385D, COX15, RABGGTB, PTPRA, KCNAB1, OSBPL6, SIPA1L2, ITGBL1, SMAD9, LHX6, LZTS2, PKD1L2, LCE2C, CYP4X1, EFNA5, ZNF285, CHD7, COL23A1, TNNT2, TLN2, TRPM3, TCF25, CAT, SS18L1, CALCR, SLC9A9, SHANK2, PDCD6, COPS7B, CHST9, NEDD8, SLC67A1, TAP2, GRK5, GPHN, PSD3, ESR1, RGS12, CHRM3, CDH11, CCDC13, IMPACT, TEX26, CFB, EEF2K, PDE1C, ATP2C2, NLRP11, KCNH5, ZNF114, TMEM116, EFEMP1, IVL, KCNK10, CTH, ANKRD28, DMD, KCNQ3, TGFBI, LRRN1, MTREX, PTPRD, LRRTM4, COLEC12, PRTFDC1, DHRS3, LAMC2, ZNF608, SLC13A1, STAC2, IL5RA, ALPK1, NMUR2, CRIM1, PHLDA2, GABRP, SIMC1, RANBP17, GATA4, MAD1L1, SHOC2, KCNH1, ALOX12B, HECW1, TMEM128, CAPN13, TEX29, ABCC4, COL8A1, HAPLN1, TAF11, PARN, TBC1D5, TEK, CDT1, ATP13A3, LAMA1, RABGAP1L, FREM1, LASP1, TGIF1, PPARG, ARHGAP28, SLC10A2, POU4F2, EOLA1, CCDC148, DEFB1, SLFN5, SYNGR1, PPP1R2C, ZFHX4, PGLYRP4, NETO1, TMEM255A, DPY19L1, NKAIN2, EXOC4, NOS1AP, CCBE1, CC2D2B, DNER, PZP, SOX5, DMRTA2, AGPAT5, KIF12, TWIST1, LYPD6B, SMG5, MAP7D1, COL26A1, ALOX15, ZBTB21, TRAK1, ADCY3, EXPH5, WWOX, OCRL, POLR2L, FER, RIDA, ITPR2, SSTR2, EBF1, IMMP2L, MALRD1, TNRC6A, NEDD1, EFHD2, MSH3, GABBR2, MUC2, CDKAL1, CNTN5, BACH2, ZNF239, CAMK1D, TUBB, DHFR, PARD3B, NLRC5, PXDNL, CTBP2, TMOD3, ANKIB1, SMC1B, MMP15, NOP9, TMEM40, DNAH7, NELL2, KLHL42, CHRNA7, CRYBG3, HTR4, AP4M1, MAGI1, CPS1, CCNE1, CDYL, MRC1, CDH12, EXO1, C1orf53, KRT3, BBX, TRAPPC9, NCAM2, CCDC178, USP12, LINS1, TRIO, ABCG1, ADCK1, ARNT2, PTPRT, LCE2B, AKR1C3, TIPARP, EIF4H, CARD11, HCN1, EPHA10, TNIK, PALM2AKAP2, PTPRJ, MAST4, SPTA1, MEDAG, CPA6, OR10Z1, NXPH2, NRDC, GSX1, ITK, LOXHD1, USP31, CLIC5, PGM2, CPVL, SLC22A4, EPHA7, CTNNA2, CPAMD8, MAT2A, MAGEA10, SERPINA1, BICDL2, MC1R, GPR39, ENPP6, ADARB2, TTLL10, HEMK1, KCNA3, SLC9A8, RFT1, HPS4, XKR5, CSTPP1, MCTP2, EBF3, MTR, TEAD1, CENPC, EYA2, ADRA1D, NPSR1, HS6ST2, UBLCP1, PIK3CA, MALT1, CDC25A, TYMS, ZNF563, LRRK1, AXDND1, CREBBP, CD40LG, SMPD1, GREB1, MICAL2, CIDEB, MB21D2, OC90, E2F7, MSI2, FASLG, GOLT1A, FAM117B, POSTN, NPAS3, VARS2, RSPO2, RRAS2, ELMO1, SYNE1, GCNT2, GRM3, SH3PXD2A, AHRR, NAE1, ZNF532, ANO10, STK32A, CSMD3, LRP1B, L3MBTL4, NRIP1, SLC6A13, RBM15B, TOMM20, CACNA2D3, CDH20, FAM133B, PRDM12, ZDHHC24, PTPRO, AGTR1, SEMA5A, HTR1B, PLS1, TUBB3, PDE4D, ZSWIM4, SLC14A2, EPHA6, CA6, KCNQ1, RPH3A, ANKS1A, AUTS2, PCDH9, SFTA2, MKRN2, RBFOX1, HRH4, CMC1, GATAD1, RYR3, GPR55, CCT8L2, ARHGEF10L, NOS1, CSF1R, VTCN1, HMGN3, ATOX1, ARL10, RCOR3, GP5, CHST1, CPNE2, GM2A, PRDM2, DDIT3, GPR137C, HIVEP1, KCNMA1, PRAG1, SGO1, ZFAND3, KMT5C, SORCS1, MAP3K7, KCNK2, GRIN2C, PLIN4, DSCAM, ADAMTS9, QRFPR, CRACR2B, ATXN2, COL27A1, RAB38, SRBD1, KIF13B, HNRNPC, PIDD1, LINGO2, GALNT18, PRB3, VPS54, REPS2, ART1, ZNF592, KDM4B, FAF1, PAQR6, OXTR, CCNT1, CDK12, ZNF365, CYB5D2, GRM7, DOCK1, ENTPD7, ATG7, IMPA2, SLC35E3, GMDS, KIF5A, CATSPERT, VASP, SKIC2, ELAVL4, PTPRN2, CAMK2D, OR52E5, ETV6, PKP4, DXO, NRG1, POU2AF1, TMEM143, CARS1, SAFB, ARHGAP8, TALDO1, DDX5, IL6R, UNC13C, NRAP, LEPR, HIP1, TTLL7, GATD1, SLC40A1, ADAMTS18, CUX2, CDCA8, LMOD3, ZNF44, OSBPL10, SLC2A14, MUCL3, CUTC, USB1, BCKDHB, SGPP1, NBEAL1, CYFIP2, PATJ, TPK1, CPQ, PSG11, BGLAP, MTCH1, SDHAF3, AIRIM, ARL6, FAM81A, DLGAP2, ERC2, GRM5, TMEM45A, FNDC8, AGPAT4, TDRD3, CPM, TMEM108, PEX1, UST, PIK3C2B, MACROH2A1, RERG, RYR2, MAOA, ZNF652, ANKRD17, KIAA1191, TSHZ2, MPP7, COX18, MTMR12, FRMPD2, SLC30A10, OR1B1, SLIT1, NINJ1, IL36RN, ACTA2, NCOA5, ZDHHC21, CASP7, HEATR3, MYOM1, ARL6IP5, HLA-DOB, CREB5, IL12B, CTNNA3, VPS33B, CTNNB1, EXOC6B, IFT88, FERD3L, SGCZ, THEMIS, TRPC4, GABRA2, GUCA1C, KLHL2, KIF5B, OR4K14, MCF2L2, ABCA12, CIMIP1, STRN4, SLF2, SLC39A10, VAV2, ORC5, DACT3, ARHGAP18, FARP1, SERPINA2, PECR, MTG2, SEZ6L, KCNIP1, CEL, RNF138, SLC6A6, PMF1, SLC22A11, CSMD1, JPH2, RBM18, MAML2, EPB41L2, ENOX1, SHC3, PIP, SLC1A1, SLC44A3, DHX29, TRAK2, BMPER, TOX2, GMFG, PDZD7, FLNB, PGM2L1, ZFX, CAPZA1, GAL3ST4, OR1Q1, DVL3, LPCAT1, IGF2R, PLCL2, CNTNAP2, CARD19, SDCBP2, TMTC4, ZNF804B, WNT7A, COA8, SFMBT2, P4HA1, MC5R, DOCK2, L3MBTL3, MBD6, RPA3, MSMB, MAP4, FLACC1, KATNBL1, CPE, TTC12, KIAA1217, ACP6, OPA3, CAB39, CACNA2D2, DGKB, HOXC4, KSR2, CD55, CXCR5, ST8SIA4, GRIA1, DPP4, AIFM3, SLIT3, SMCO4, MYO16, CSMD2, TMX4, C3orf18, ERAP1, KRT76, SLC37A3, MTARC2, MED1, FBXL20, MBNL2, GPR158, IGSF21, LARGE1, LDLRAD4, CXCL16, MSH4, INSR, P2RY4, NELFE, FREM3, NEURL1, OR4A47, THSD7B, ERGIC1, DNASE2B, CHIA, XPO7, GDAP1L1, DLG2, GRIA4, TROAP, LSP1, NRG3, FAM47C, EDNRB, CLSTN2, ZNF385B, SSBP3, SYT8, NMRK1, ACOT7, GBA3, CIT, ARRB2, LCLAT1, DUS4L, TMEM63C, CDH23, TRAF5, PTGDR, GINS4, FARS2, ANKS1B, LCE2D, ACTN2, FRMD6, SELE, CNBD1, PCTP, COL24A1, CNTLN, WHR1, POP1, CABS1, H3-3A, IL17REL, FHIT, NRXN1, AKAP1, TLE5, CDYL2, CAMK4, SRRD, EMB, RIBC2, BCAP29, GTF3C5, PCSK2, PRKCH, ATR, NTPCR, FBXL13, MAGI2, ARR3, SETD2, RAB27A, MAPKAPK5, RBM5, PPP2R2B, PLTP, PTGER2, FOXN3, BIN1, ST18, LHFPL3, ABCF3, ADGRB3, AP2M1, ACTN3, OAS3, RAB2A, SACS, MMD, CLUL1, ZGRF1, SMTNL2, GABRG1, XKR4, FGF14, MAG, MAP3K4, DCAF1, KLF12, GAS7, CREG1, PTPRS, MAPRE2, SLC8A1, DYRK1A, SLC38A12, POU6F2, RAD51D, AMMECR1, ZNF786, ZNF462, ETV3L, TTC27, ITIH5, CHRNB3, PPARGC1B, UGP2, SLC4A10, BCL9L, ANO1, APP, UNC79, DYNC2H1, TDRD6, TRNT1, NELL1, SPMIP3, ELOVL5, SOCS6, KRT1, PKNOX2, PCP4, ADAMTS16, DOCK3, MOXD1, SAFB2, USP42, MED11, COLQ, CEP152, CNTN6, WNK1, SOX6, GABRR2, EBF2, EPHB1, IFNL1, ANKFY1, PRDM9, GPR137B, RLF, SLC26A2, ABCB5, CERS3, TMTC2, SSUH2, LRRC20, MACROD2, PDZRN3, SESTD1, NAPB, MLYCD, SLC25A27, EPHA5, TLR7, TRPC1, RBMS3, HPSE2, PRKG1, CHN2, RREB1, ESRRG, S100A9, RASGRF2, TXNDC2, ZBTB33, CDH13, A4GALT, NTRK3, DAB1, PDE11A, HADH, RBM19, NDFIP1, FBXW12, GJA5, TMEM244, TPP2, KIAA1549L, SLCO1B3-SLCO1B7, PRKD2, MRS2, ZNF618, MEIS1, PDE4B, SLC22A5, CD53, COL4A1, GRK4, DCC, MICU3, LCP1, GRAMD2B, OSBPL1A, CAST, PLEKHA7, TNFSF10, DSCAML1, OSBPL5, DNAH6, NYAP2, NSMCE2, SYT9, MDFI, ARHGAP15, STK40, IGF1R, FNTB, RAPGEF5, ASTN2, PLA2G4F, PTGS2, GAPT, PPP3CA, SMARCB1, TMEM132C, DCLK1, UPP2, MAP3K1, C10orf88, GNRH2, MYOF, TSPAN7, ARHGAP10, SAXO1, SLC7A11, B3GNT2, IQGAP2, WWTR1, TJP1, BAG3, IGFBP7, RAF1, RETREG1, TAFA1, CNTN4, DHRS1, NRM, FAM47A, SDK1, EMP3, NFATC1, TESK2, PHLPP1, DHX30, DOP1B, TMEM132D, HECTD4, FMN2, ARHGEF18, MANF, HHLA1, EGFR, HAO2, RPLP2, PELP1, NTNG2, SPATS2L, ENOSF1, ADGRL3, UTRN, ALS2, SH3BP5, PRKCA, OTUD3, MYL2, RALB, EDIL3, AKAP13, RBM6, DOK6, USH2A, PLXNB1, KAT2B, IL12RB2, SLC25A44, ZNF407, FSTL5, SPON1, CTNND2, CFLAR, GRIN3B, COL11A1, MYH14, BBS9, MYOM3, STC1, ADAMTSL1, CHRM2, MAP3K20, PPP2R2A, MBOAT1, NFIB, WDR18, RBM48, ID4, DCTN2, COG5, REPIN1, NAP1L4, PLXNA4, QTMAN, KRT86
Column: gb-2012-13-2-239-S1.XLSX-Sheet1-Table_1_Candidate_genes_at_nominal_P_value_for_alcohol_dependence_in_human_GWAS
Caption: More recently, several genome-wide association studies (GWASs) using 500,000 to **1**  Additional file 1Candidate genes at nominal P-value for alcohol dependence in human genome-wide association studies  Click here for file

Paper: PMC3334563
